Paper: PMC11593515
Source: Rummagene, which extracts columns of genes from supplementary tables. Genes are given as human symbols even where the study used another organism, and not in the table's order.

Column: ijms-25-11907.nxml-Table_1-Unnamed_0
Genes (22): ALOX15, BIRC5, CD24, CLDN3, CLDN4, DLX1, EGF, EPCAM, ERG, EZH2, FASN, FBP1, FOLH1, GLDC, HOXC6, IL6, MYC, ODC1, PLA1A, SLC7A1, SOX14, TOP2A

Column: ijms-25-11907.nxml-Table_2-Unnamed_0
Genes (24): ACSM1, AGR2, AMACR, ASPN, C11orf98, CLDN8, CRISP3, ERG, FOLH1, GCNT1, GDF15, GLYATL1, GOLM1, OR51E2, PLA1A, RPS24, RPS29, RRM2, SFRP4, SLC25A33, TDRD1, THBS4, TMEM45B, TMSB15A

Column: ijms-25-11907.nxml-Table_3-Unnamed_0
Genes (7): ALOX15, BIRC5, CLDN3, CLDN4, FAP, FOLH1, HOXC6

Column: ijms-25-11907.nxml-Table_4-Unnamed_0
Genes (17): AMACR, ASPN, CHRM3, CLDN3, CLDN8, COMP, FAP, FOLH1, ITGBL1, MS4A8, MT-ND6, MYL2, PPFIA2, RPL35, RRM2, SHISA2, TRIB1
